Paper: PMC7027049
Gene lists read by software from the paper's tables and supplementary files (Rummagene). Names were converted to human gene symbols, whatever the organism studied; row order is not kept.

Column: 12967_2020_2259_MOESM2_ESM.xlsx-Liquid_Biopsy-Gene
Caption: allele frequency was highly correlated (Fig. 1, Additional file 1: Figure S5; Additional file **2**)  Additional file 2. Table of mutations detected by the respective panels
Genes (25): ALK, APC, AR, ATM, BRCA1, BRCA2, CD274, CDH1, CHEK2, EGFR, ERBB2, FGFR1, KRAS, MAP2K1, MDM2, MET, MTOR, NF1, NRAS, PTPN11, RB1, SMO, STK11, TERT, TP53

Column: 12967_2020_2259_MOESM2_ESM.xlsx-Tissue_NGS-Gene
Caption: allele frequency was highly correlated (Fig. 1, Additional file 1: Figure S5; Additional file **2**)  Additional file 2. Table of mutations detected by the respective panels
Genes (8): APC, ATM, CDKN2A, EGFR, KRAS, MET, NRAS, TP53
